Paper: PMC12520379
Source: Rummagene, which extracts columns of genes from supplementary tables. Genes are given as human symbols even where the study used another organism, and not in the table's order.

Column: pone.0332422.s001.pdf-0-Gene_ID
Genes (5): DDIT3, ERN1, SLC7A3, STC2, TNFRSF10B
